Paper: PMC4467392
Gene lists read by software from the paper's tables and supplementary files (Rummagene). Names were converted to human gene symbols, whatever the organism studied; row order is not kept.

Column: oncotarget-06-5650-s001.pdf-1-SPTBN4
Caption: of patients from NTUH and analyzed for the GALNT1 mRNA expression with real-time RT-PCR. **Supplementary Table S1**
Genes (27): BCAR1 DENND2A EGF EGFR EMP2 FGD5 FGF8 GAPDH GATA3 GDI2 GRM5 HDAC5 IAPP ITSN1 KIF26B LRP5 MDM2 MYADM RAB22A RHOQ SMAP1 SPTBN1 TBCK TET1 TMSB10 VAV1 WNT3A
